Paper: PMC12147907
Source: Rummagene, which extracts columns of genes from supplementary tables. Genes are given as human symbols even where the study used another organism, and not in the table's order.

Column: mmc1.pdf-2-Nearest_gene; mmc3.pdf-35-Nearest_gene
Genes (12): NOX4, MTHFR, MMACHC, CUBN, MMUT, CBS, SLC17A3, HNF1A, DPEP1, MTR, FUT2, CPS1

Column: mmc2.xlsx-iPSC_RGC_combined_1CM-iPSC_organoid_RGC_trajectory_pseudotime_combined_1CM
Genes (15): GOT1, SMS, PSAT1, AMT, SHMT2, GPX1, GART, ODC1, MTHFD1L, TSTD1, SOD2, BCAT1, DNM1, GAD2, PHGDH
